Paper: PMC4957908
Gene lists read by software from the paper's tables and supplementary files (Rummagene). Names were converted to human gene symbols, whatever the organism studied; row order is not kept.

Column: 13023_2016_479_MOESM1_ESM.docx-0-HGNC_symbol
Genes (47): ALG10 AMN1 BCAT1 BHLHE41 BICD1 BMAL2 C12orf71 CAPRIN2 CCDC91 DDX11 DENND5B DNAI7 DNM1L ERGIC2 ETFBKMT ETFRF1 FAR2 FGD4 FGFR1OP2 H3-5 INTS13 IPO8 IRAG2 ITPR2 KLHL42 KRAS LMNTD1 MANSC4 MED21 MRPS35 OVCH1 PKP2 PPFIBP1 PTHLH RASSF8 REP15 RESF1 SINHCAF SMCO2 SOX5 SSPN STK38L SYT10 TM7SF3 TMTC1 TSPAN11 YARS2
